Source: Rummagene, which extracts columns of genes from supplementary tables. Genes are given as human symbols even where the study used another organism, and not in the table's order.

Genes (895): PPP1R16B, ORMDL1, INPP4A, NRIP1, TPST1, DRAP1, USP7, HSPA9, SOCS3, HMGB1, REL, TRABD, CCL2, DOCK2, ETS1, UTRN, PSMB9, ANXA6, PTPN6, GYPC, USP12, DDIT4, NFKB1, TBC1D10C, SERF2, TRIM44, NUCB2, LSP1, SURF4, POMP, DUSP10, MPEG1, CNBP, BHLHE40, CD5, HNRNPUL1, MS4A1, BRD4, RBL2, MAPK1IP1L, CSRNP1, ILF3, EIF1AY, PCGF5, RASSF5, CPPED1, ARHGEF7, TTC14, HSPA8, RIOK3, GNAS, CLEC2D, GATAD2A, MYO9B, YARS1, ADAR, KLRD1, FLI1, STAG2, IL21R, ARID4B, KDM6B, TPM3, PSMD7, USP3, GSPT1, ANKRD44, ACAP1, TMF1, TMEM123, FOXP1, HLA-B, TSTD1, ZNF350, GABARAPL2, NHERF1, H1-4, RANBP2, SRGN, NCS1, ITGA4, DNTTIP2, CEBPZ, RBBP6, DDX3Y, RARA, HLA-DQA1, TGFB1, RBPJ, NEDD8, CASZ1, VCAN, PSME2, ANTKMT, COXFA4L3, PRPF40A, SC5D, HNRNPA0, RIF1, RPRD1B, NDFIP1, NEIL1, CHD2, AKAP8, ZNF800, DHRS3, ARRDC2, HMOX1, LPP, PLAAT4, YPEL5, CRYBG1, AP3M2, NCF1, TBCA, MS4A7, ANKRD12, OSTF1, EDF1, RBM23, CANX, GDI2, HERC1, FOXO1, DBI, SAP30BP, AKAP13, CTPS1, PRMT1, ABCF1, LYZ, BST2, PIP4K2A, IL32, CSNK1D, SFPQ, CX3CR1, ZNFX1, EMP1, SNRNP200, GOLGB1, ZFP36L2, RNF19A, TRAPPC10, ZNF791, TSPAN33, AREG, PLEKHB2, MKNK2, SELENOW, TNFSF13B, BCL3, ZCCHC10, SELENOF, CST7, MS4A6A, TMC6, CTSS, UBE2D3, TXNIP, GPRIN3, LAPTM4A, TUBA4A, GOLGA4, CSK, LAPTM5, WNK1, ANXA5, PABPC1, DCTN6, CMC1, EIF4G2, GABARAPL1, HIVEP1, ARL17A, RNASET2, KRR1, IRAK1, EREG, IFI6, LPIN1, MT-ATP6, GCC2, SH3KBP1, IDS, DBF4, SEC11A, LARS1, LCK, CKLF, MYO1F, TLE3, PARVG, PMEPA1, SMAD7, RNASEH2B, KCTD12, EIF3B, ZFP36L1, SLC37A3, BUD23, LBH, CLEC12A, IRF3, IER2, CD44, ZBTB20, UPP1, CHD6, RFX2, EP300, CSTB, PPIG, APBB1IP, CXCL8, RAPGEF1, S100A4, FIS1, ITPR1, HLA-DQA2, COG3, TAB2, CCL3, EIF2AK2, ITGB2, CDKN2D, STK38, JARID2, SLC7A5, SIPA1, COX4I1, PLEKHJ1, CD3E, CLIC3, IL2RG, PSME1, RSRC2, SQSTM1, CXCR4, CORO1A, ANPEP, ARPC3, ARHGAP30, CDK11B, UBR5, CCND3, DNAJC2, CD82, KLRB1, WDR43, FCGRT, CSNK1A1, GNAI2, SNU13, TACC1, BIRC2, HOPX, CNOT6L, PLK3, TCERG1, ITGAL, ZFR, DDX24, ICAM3, RALA, BTG1, BZW1, UBE3A, PLEKHM2, ABRACL, B3GNT5, GRAMD1B, RAB21, FYB1, SCAF11, USP16, DHX9, PPP1CA, TP53BP2, TLN1, SNX9, TLE5, COMMD6, CIRSR, FHIP2A, CNOT2, PIK3CA, BCL7B, MORF4L1, SLC43A2, RBM38, MAP2K7, TNFAIP3, CTNNB1, KLF2, NCOR2, N4BP1, ACAP2, PPM1A, POLR3GL, ZNF292, NDUFB7, DECR1, USF2, EEF2, FURIN, TNRC6A, FXYD5, LGALS2, WAS, PFN1, HLA-DPB1, PARP1, RASAL3, MEF2C, TMOD3, TRAF3IP3, S100A9, SEC62, TUBA1B, CYBB, TYROBP, SLU7, CSDE1, LTB, NAIP, TOP1, LNPEP, TPST2, HLA-DMB, ABCA1, FKBP1A, SNRPA1, RPL4, GZMM, SRSF10, GIMAP1, SMCHD1, CDK17, RBM17, DOCK8, NAA38, PDE4B, FCGR3A, MAP2K2, CIITA, HSPA5, RBM39, CDK2AP2, GLIPR2, LITAF, PRRC2C, GRK6, CEP78, ARHGAP15, CTSC, DAD1, ETF1, CRIP1, PCMTD1, MBNL1, LRRK2, LEPROTL1, CD52, RPS4Y1, RAC2, SUCLG2, SUN2, ADD1, DNAJC3, CARD8, CHD7, RPS10, ATP6V0E1, HNRNPM, SF3A3, SMIM14, TYMP, SPOCK2, ZBTB43, YBX1, LMNA, RAB11FIP1, CDV3, SELENOK, DOCK11, SYTL1, XRCC6, NCF2, EIF1B, PGLS, CST3, TMEM176B, FNBP1, KDM7A, MARCHF1, NDUFA3, BTN3A2, SH3BGRL, CD27, TMEM258, GNA13, CREM, KLF3, NR3C1, ABHD17A, CREBBP, DBNL, SRPRA, TMEM154, SKIL, TPI1, ANAPC16, ASXL1, ARPC5L, HNRNPH3, GLIPR1, PFKFB3, TM9SF3, PHLDA1, SARAF, SIRAL2, TUBA1A, CNOT1, ATF4, HMGN1, ARF6, SEPTIN6, IGSF6, GLRX, REX1BD, MYL6, C1orf162, SELPLG, TKT, SRRM1, PPIF, PCBP2, MT-ND3, TUT4, RNPS1, KLRF1, GAPDH, MECP2, CHMP4B, RPS26, CYBC1, APRT, CD48, SUPT5H, SKI, CAST, MIS18BP1, SLBP, C11orf58, KRAS, ATP2B4, NINJ1, HLA-DPA1, SNRPB, WBP11, TAOK3, CD6, PDLIM2, RSBN1L, STUB1, CASP1, RAB8B, HAPSTR1, XPO1, FAM177A1, TMEM160, CD53, PIK3IP1, PHKB, PSMA5, PTPRC, RGS19, BLOC1S1, WAC, TBC1D2B, HNRNPA1, EIF4E, DHX36, RGCC, SGK1, OTULIN, GNL3, ITM2A, MT2A, SON, RAB37, FMNL1, LDHA, SAMD3, FNBP4, TRADD, TAF1D, SNX3, RBM3, TSPYL2, LHFPL2, OAZ1, SCML1, MYL12A, CDK11A, ZFP36, CXCL2, KAT6A, CD79B, TNFAIP8, RNF213, SLC35E1, RELB, PYCARD, ADD3, TAMALIN, UTY, CPNE1, YTHDC1, RANGAP1, RPLP0, HBB, SF3B2, HVCN1, TMBIM4, S100A8, DUSP8, CIRBP, HSP90AA1, UBC, ATP5PD, MT-CYB, RNF114, AGO2, PTPRE, SYNJ2, TMSB4X, ZNF326, IFI44L, GZMA, APOBEC3A, PRNP, ETS2, HIF1A, CENPC, G0S2, AP2M1, KMT2C, RYBP, LTA4H, PET100, HCLS1, WHAMM, PCIF1, KMT2E, PRELID1, VPS36, JAML, SERINC1, PPP1R14B, TOM1, ATP5IF1, IRS2, BANF1, ZMIZ1, CTSZ, CFD, GSTP1, EIF1, CD3G, BIN2, USP9X, HERC4, LMAN2, ATP13A3, SPN, HP1BP3, ELL2, FCER1G, FCMR, ITK, MYBL1, FABP5, EEIG1, GNA15, HMGN3, STAT3, CEBPB, TALDO1, CYBA, ITPKB, METAP2, CD46, ACTB, NDUFB2, SULF2, ADRM1, RCSD1, EIF5A, RPS11, CCZ1, ROCK1, ANKRD11, DENND2D, TOMM5, BICDL1, DYNLL1, BAX, TSPO, RNASEH2C, INPP4B, UBALD2, PHB1, SLC2A3, CLIC1, STRAP, OCIAD2, AIF1, ZCCHC7, PSMD12, SETD2, ARPC5, CARD16, GTF3A, APBA2, RALGPS2, AGTRAP, RAB5C, FKBP11, PSMC5, DUSP4, JMJD1C, PTBP3, FAM89B, IRF2, PHPT1, SERPINB1, PHF1, BRAF, STK17B, FTH1, EIF5, PTBP1, FOSL2, ZNF331, HLA-DRA, PTPN7, PRKCB, RNF125, LZTS3, BCL2A1, RUNX3, RSF1, LSM4, PSMD11, ST6GAL1, SNX10, PGK1, SREK1, NIPBL, CFL1, SSH2, BCL9L, B2M, PDCD4, SSBP4, ATP5F1E, VPS13C, GNA12, VPS28, MT-ND6, MTIF3, GABPB1, GIMAP4, NFATC3, RTN3, CYLD, AOAH, MED13, KDM5A, RNF145, HDDC2, HNRNPL, VAMP8, HCST, HLA-C, JMJD6, TMEM230, SAMHD1, TCF25, GALNT2, CCL3L1, MAP3K2, ARHGEF6, IQGAP1, POU2F2, PLAC8, EIF3F, NUP58, MCL1, USP9Y, GLG1, FGR, PSME4, YIPF5, RIPOR2, NOP58, RICTOR, COMT, GRK5, FAM111A, GSDMD, SRRM2, ATP5F1B, PYHIN1, FGL2, CD36, PDE7A, RB1CC1, MAPKAPK2, HNRNPA2B1, ATRX, CUTA, SREK1IP1, EIF4H, MNDA, PLIN2, ATP2B1, HNRNPD, ITGAV, SAR1A, CD83, AP1S2, SQLE, BOD1L1, ACTR2, MT-CO1, THBD, PRDX2, CXCR3, CCSER2, CTSL, TRAPPC1, TMSB10, LUZP1, PTPN1, VEGFA, JMY, NFKB2, HMGA1, BCL11A, ITGA5, NRDC, ACTR3, SFXN1, CD226, CCDC71L, TBC1D15, SAMD9L, RPL36A, EVL, ZFAND2A, CIB1, SAFB2, MT-ND4, SAMSN1, GOLGA8A, DCP1A, BCLAF1, MYCBP2, PAK2, MXD4, BANK1, M6PR, HAUS3, STK10, KLRG1, ODC1, ADNP2, DDX21, NR4A3, UCP2, RGS1, ABCG1, UBE2B, GPSM3, SRRT, RPS6KA5, PPP4R2, NFKBIA, ARPC1B, IL1RN, DYNC1LI2, DDX17, RHBDD2, ARF1, TBCB, IER3, DYNC1H1, SYAP1, CHD1, GMFG, GOLGA8B, ZC3H15, CD37, SF3A2, EZR, USP47, IQGAP2, PLEKHO1, SLC3A2, ZEB1, INTS6, GADD45A, RPL17, LAMTOR4, INSIG1, MSN, DUT, CCDC107, PMAIP1, MACO1, FAM133B, SRSF11, CD22, ITM2B, WTAP, SKAP2, CD3D, IFIT3, DDX39A, DNM2, LCP1, HLA-F, GTPBP4, AFF3, EML4, CD47, IFNGR2, LST1, RALBP1, NDUFB10, GPR132, ITSN2, ARPC4, H1-3, AHNAK, TNRC6B, SRSF4, BAZ1A, SELL, TRIM8, OASL, MGST3, IFITM2, SYK, NDUFB5, BCL2L11, VSIR, SKAP1, STX7, SMOX, SLA, ARID5A, MT-ND5, IRF2BP2, DSE, SELENOH, DDI2, TMEM63A, ICE1, RASGEF1B, ELF1, ATM, NOSIP, G3BP2, RSRP1, STK17A, RWDD1, CXCL16, ARHGDIA, WASF2, LUC7L3, PDE4D, OSBPL8, CCR7, MACF1, GGNBP2, PRF1, CD302, VIM, LYST, CCDC12, METRNL
Column: mmc3.xlsx-FigS4-Acute-Inf_CoV-2-_vs_CTL-All_PBMC

Genes (1282): NAGA, HMGB3, DAPP1, MAP2K1, CKLF, FCHSD2, MT-CYB, RAB31, EHD4, ETS2, THBD, FAM107B, TMT1A, DHRS4L2, SELENOW, COMMD8, MEFV, PTPN7, SPG11, CIAO2A, ATP11A, NADK, PDLIM7, TMEM176A, LRRC8C, RPS26, TAOK3, SYK, MET, MGST3, MAP3K1, MECP2, IFI16, PRDX5, SRSF7, SSR3, JAG1, TNFRSF1A, COMMD6, BLTP3B, FNIP2, COX5B, NAPRT, PHKB, NDUFS6, CMPK1, BCAT1, VPS13C, TPST1, PRDX1, DOCK8, ALAS1, MARCKSL1, TNS1, RABGAP1L, ZEB1, IGSF6, RNASE6, EVL, DPYSL2, FPGS, LCP1, AHNAK, HBB, RPS17, URI1, ARHGAP26, FAM111A, HLA-E, LMNA, MAP4K3, LGALS3, HIF1A, JUN, NDUFB10, PPARG, PI4K2A, MARCKS, GNS, SERP1, MPP7, GAS7, LAMTOR2, TUT4, MAFF, IFI27, MAP3K3, MXI1, SMC1A, CDKN1A, NLRP3, BCAR3, IFITM10, SMIM7, JOSD1, DNAJC15, FYN, LAPTM5, TMEM179B, CD48, ATP6V1A, GABARAPL2, ARID5A, YPEL3, TUBA1A, MTSS1, SKIL, LIPA, LARP4B, H2AC25, BLOC1S2, ACTB, NDUFB3, BRI3, LITAF, ST3GAL1, SLC26A2, MCTP1, ZEB2, SNRPB, EIF4EBP1, REL, ITGA4, HBA2, MN1, SKP1, PRDX3, IQGAP2, TUBA1B, POU2F2, NFKB1, TRABD, HADHA, STX1A, CASP1, RB1CC1, PIP4K2A, DIXDC1, ATP6V1F, SNX10, NUS1, VASP, JARID2, ARPC1B, C11orf96, UBALD2, TMEM158, OSTC, RIT1, PHACTR2, BLVRB, RAB8B, CXCR4, VCL, CTSL, RPL10, YBX1, NASP, PDLIM2, EGR3, TTC14, ILF2, LGALS2, SCD, CTDSP1, SPRY2, NAIP, TTC3, RPS24, ALOX5AP, FBXO9, DHRS9, DICER1, ARL8B, UNC93B1, FOLR3, ARID5B, CTNNB1, DDIT4, PANX2, SEC11A, AKNA, ANKRD28, TUT7, CX3CR1, REEP3, FOSL2, MAPKAPK2, SNX27, ETF1, ATP6AP2, MARCHF1, NAA38, KIAA0930, DNAJC10, CD300C, MRPS34, STX7, RELA, ARF6, WASHC4, SLC38A10, FGL2, ELF1, GTPBP4, SSH1, PCMT1, ORMDL1, TMEM167A, ANKDD1A, DDX17, GLG1, SOD1, UGP2, UCP2, EEIG2, TMEM14C, BST1, DBI, TRIM44, IDS, CCL7, MCL1, RNF130, H2AZ1, GPR155, YWHAH, ITGAV, TNIP1, STK38, ALDH1A1, HBEGF, ZNF703, EIF4A2, ARPC5, HSD17B4, NUP214, FFAR2, NEDD4L, SRGN, VPS36, HNRNPM, VCAN, MYO9B, RBPJ, WNK1, DDX18, PLAUR, PLEK, RAB11FIP1, WNT5A, BTG3, TMEM70, CTSZ, SLC11A1, DYNLL1, TOM1, NUBP1, JAK2, RIPOR2, PILRA, VEGFA, ADGRG1, UQCRC1, ATP5MC1, VSIR, CREBRF, RPS10, ARID1B, CCL4L2, CTSH, HINT1, THAP4, DUT, MT-ND4L, EIF2A, PAK1, B4GALT1, CORO1B, HEY1, SMPDL3A, UHMK1, RAP2B, RTN3, PDIA6, ANPEP, CSF2RA, SGTA, CARD19, ROCK1, SLA, FYB1, SUPT5H, LY86, PPP1CC, ATP5MK, MYADM, TMSB4X, GDI2, GNA13, TMEM230, AKAP9, MPP1, LMO2, AKR1A1, NME3, TIMP1, ATP5MC3, NDUFB6, KCNK6, CD302, SMCO4, ADNP2, ATP5IF1, RAPH1, PLPP3, PRCP, CYBC1, LNPEP, ADAM28, ARHGDIB, FLOT2, ACTN1, SATB1, BCL7B, FGFR1, SERPINE1, MGST1, MIS18BP1, RYBP, ZNF106, TFEC, S100A12, SAT1, PPP4R2, KMT2C, DNAJA1, NDUFB9, LPGAT1, XPO1, CPNE3, SLC3A2, CD36, DUSP6, SEPTIN7, CCDC71L, STUB1, SLC66A2, EREG, TALDO1, CLTA, IFI44L, SF3A3, SNX6, RSRP1, SCP2, APAF1, N4BP2L2, HLA-A, CD44, PLEKHO2, KLF6, PSMD11, ARHGAP45, ANXA6, ANKH, STARD4, NAGK, LGMN, ERH, CDKN2D, ELF4, H1-4, SLC25A5, RALA, HERPUD1, H1-0, SLC2A3, PSMA4, SPCS1, ADD3, MSC, TUBB6, IRF2BP2, PLK3, QSOX1, RBBP6, STK38L, ANXA1, RRAD, IL17RA, CSK, FOSB, CACYBP, SLC7A5, KDM2A, NCF4, SEC31A, CHMP4B, NUP50, PABPC4, CXCL3, SLC8B1, SERINC3, ARHGEF2, REX1BD, ASPH, GPR84, CES1, RPS23, GPR183, EZR, PSMB8, ADGRE2, DCP2, ELOC, RIOK3, SULF2, STK24, SH3BGRL3, CBX4, SPCS3, ELL2, LY6E, YWHAZ, GCA, TFRC, ITGAL, AREG, SMAD3, PRNP, HRH2, CYLD, HLA-DRB5, HLA-B, DECR1, TP53INP2, RAB27A, APEX1, CREBBP, TFPI, ATF7IP, HLA-DPB1, PLIN3, CDK14, SELENOF, IL1R2, S100A9, ARGLU1, BTK, HCAR3, TSC22D3, TBCB, PLAC8, HSPA8, NEDD8, RBBP4, CD58, SPI1, CDV3, ACAP2, NDUFS7, TLNRD1, PRR13, MOB1A, MED13, ENTPD1, ACTR2, GLIPR1, ZFP36L1, ARL6IP5, PYCARD, MS4A7, WTAP, SUMO2, RNASEH2C, AGAP3, ZBTB20, EEF1B2, EMP3, STK40, HLA-DQB1, PRKCB, PSME4, RIN3, CMTM7, B3GNT5, SNX9, NHLRC3, FOXP4, CLEC4E, SBF2, RPS6KA3, POLR1F, METTL9, SDC4, CREB5, TIMP2, TXNDC11, SGK3, DOCK2, LRRK2, SLC39A8, TLE3, NCF2, BNIP3L, FGD2, TRAF3IP3, H1-3, EPN1, MAP1S, SELL, RBL2, RAN, CLEC7A, C1orf162, MYC, CLNS1A, DIAPH2, CYBA, TRIM22, FLI1, EMP1, CSNK1A1, TMSB10, PDGFA, DUSP22, DOT1L, ACSL3, DPYD, IRAK2, CREM, MSL3, KCTD12, HMOX1, TYMP, ITGB1, TAMALIN, SMAD2, PHLDA1, BST2, RNF19B, HNRNPA0, AGO2, HGS, ARID3A, PHC2, CARS2, LAIR1, HLA-DPA1, PTBP3, RARA, EPRS1, EMD, ANXA4, NRDC, GRK3, IFITM3, C9orf72, SARAF, CCT8, ANKRD44, KLF2, PLBD2, CCL3, M6PR, HLA-DMB, INPP4A, AIF1, SMAD7, TAF15, PSMD7, ARPC5L, MMP19, SLC24A4, MNDA, BZW1, ZBED11, LTB, SYAP1, LYST, JPT1, DDX46, TM9SF2, DBNL, GGA2, CEP170, LILRB1, LST1, RFLNB, BRD4, TMEM176B, MICU1, RPS27A, CNOT1, PPIF, FES, MAPK6, AKAP13, PRMT2IP, GNAQ, NCOR2, PTPN2, CD83, MPEG1, PPIP5K2, EIF2S2, HHEX, INHBA, PPP1R18, HSD17B11, SNAP23, TSPO, ARID3B, GIT2, CD163, CXCL8, TCOF1, P2RY1, BIRC2, CPPED1, TPM3, LGALS3BP, ECE1, PDE4B, CXCL16, CDC50A, USP12, EVI2A, NFAT5, SLK, MDH1, CAPZA1, CDK2AP2, SIPA1, PLEC, SRC, NDUFA12, SPN, TFDP1, ADM, ATP5PF, ULBP2, TAB2, PRRC2C, JAML, ATP5F1C, HSP90B1, NECTIN2, NR4A3, GIMAP7, MAP3K2, EIF4E, GK5, SHTN1, PSMD4, VAMP8, SMARCA2, PPCS, SLC6A6, LILRB3, RCBTB2, GASK1B, PHACTR1, EGR2, FTH1, SPAG9, PRKX, EIF4A1, EIF2S3, RGS18, MTCH1, CCL4, APOBEC3A, HCLS1, SSNA1, C9orf78, MTHFD1L, ARPC3, PYGL, ACBD3, YWHAQ, TNFSF14, LUC7L3, GIMAP1, OSCAR, FABP5, ZNF385A, FAM20C, CALCOCO2, ATP5MF, CIITA, ADGRE5, DUSP4, EML4, EHBP1L1, ITPRID2, IKZF1, GRAMD1B, PRELID1, RNF11, PLCB2, PNP, FCGRT, TNFSF13B, VASH1, CPEB4, RAPGEF1, RUNX1, NDUFA2, CALR, NDUFAB1, TMEM273, CARD16, RBM6, NUDT16, DDX60L, ARHGDIA, TMBIM4, FAM120A, CTSD, NPC1, CXXC5, PTPN12, VDR, LSM4, ITPR1, DOCK11, CD68, TMPO, ZNFX1, TMEM258, PLXDC2, HCK, HMGB2, EIF5, P2RY13, VPS29, OTUD4, SRSF10, EID1, BHLHE40, USP47, ATM, COMT, NRIP3, EMB, ALDH2, HAVCR2, MPDU1, ADI1, ATG16L2, PCBP1, FGR, CAPG, PARK7, KDM1B, SAMSN1, PITPNA, LRRC58, CAMSAP1, NCOA4, LAMTOR1, GGA1, PTPN1, ANAPC5, LILRA5, CIMAP1B, CSGALNACT2, MYCBP2, LHFPL2, SH3GL1, NFKBIA, SRSF11, ZFP36L2, RNF213, RPL23, KDM6B, PRDM1, PSMA5, STK4, RUNX3, DDAH2, UBL5, LRP1, PRKAR1A, TOP1, SKI, ATG4B, GNAI2, COXFA4L3, RIPK2, IER3, DYNLT1, PTGES3, EGR1, S100A8, ITGA5, MGAT1, ATF4, RB1, BCL9L, MS4A6A, ERP29, RHBDD2, ICAM1, PPP1R15A, ZYX, OSTF1, ATF5, NPM1, STMP1, SLC25A37, ZNF787, ITGAM, JMJD1C, GNA15, AHR, F13A1, DMXL2, AGTRAP, GLRX, MAPK13, ERAP2, NUCLEOLIN, COX7A2, DUSP10, NDUFS5, ADAM17, HVCN1, GSTO1, ADSS2, SELENOH, CEBPA, GAPT, GLUL, SMOX, RASSF3, SPG21, FLNB, SLC15A3, UTRN, RNASEH2B, IRF3, SGK1, S100A10, RAB5A, MCTS1, FBXL5, SPECC1, SEM1, IQSEC1, ZNF350, SRP9, ADAM10, TXNIP, CAMK1, VIM, CLEC12A, BAX, ASGR1, BACH1, HMGN3, RTRAF, TPI1, ANAPC16, BCL11A, GABARAPL1, CCT3, PLEKHM2, HLA-DQA2, STAT2, EIF4G2, NOTCH2, ZBTB43, FAM133B, TRPS1, PSMD12, DGUOK, DCAF7, NIN, CAT, LPP, PTPRC, PTPN6, TNRC6B, BCL2A1, LAPTM4A, ABL2, UPP1, POLE4, IVNS1ABP, KLF3, NARS1, ITM2B, PLIN2, GIMAP4, DCXR, VOPP1, CD4, GATAD2A, SYNJ2, ZNF267, YWHAB, CD1D, RFX2, CEBPD, STK17A, NCOA1, CCM2, MGST2, PTPN18, RASSF4, RPS4Y1, MAPK1, ANKRD11, SERPINB1, FOXO3, TMEM154, RNF13, RNF145, DAD1, EEPD1, SMAP2, SDC2, BID, RNASET2, PSMB9, ATP5PB, ALOX5, WAS, HIVEP3, HNRNPU, WDR1, XRCC5, ERBIN, PSAP, IRF2, METRNL, PLBD1, C3AR1, AQP9, ABHD2, NDUFB5, SNX3, IFNGR2, CTSS, LARS1, SIRPA, ATP2B1, AOAH, TPM4, MEF2C, RABGEF1, FCER1A, PDE4A, MAP4K4, TAOK1, ALDH1A2, NRP2, GNG5, PRKAG2, IARS2, SLC7A7, MYO10, ENG, TBXAS1, MEGF9, PLP2, CANX, SH3BP5, SESN2, UBE2Q2, NRIP1, PECAM1, CFD, MXD1, GRINA, CYP1B1, KPNA4, ATP5F1A, BCL3, ADD1, TSC22D2, TMEM59, SLC43A2, REEP5, TPT1, MYL12A, SREK1, NCF1, NR4A1, VPS28, DDIT3, SAP30BP, CFDP1, ARL4A, IRF8, TLR2, CHD7, ILF3, CHD1, IL1RN, STAT6, SH3BGRL, USF2, TASOR, SYN1, SSBP1, OSM, GOLGA4, TGFB1, UQCRC2, GMFG, UBE2R2, ITGAX, NDUFB7, MAFB, IL1B, HMGA1, TNFAIP3, SCIMP, NAA50, GPR132, SERPINB6, PTGES, ARLN, ST14, UQCR10, SND1, MFSD12, ELK3, DDX3Y, PEBP1, MAP2K3, HMGB1, SPTLC2, GSTP1, CLEC4A, SMIM14, RBP7, NFATC3, SAMHD1, ANGPTL4, KMT2E, RCSD1, CD63, XRN2, SLC38A2, GPCPD1, BTG1, ATP6V0E1, LTA4H, SFPQ, SEC62, EIF5A, TPD52L2, VAPA, ZNF652, KCNE3, ZFAND6, PRKDC, HLA-C, DNAJC2, CCPG1, TMEM14B, RPL36A, TRAPPC1, PER2, SAMD4B, GPRIN3, USP48, TRIB1, GBP2, PELI1, LYN, C5AR1, CAST, TLN1, NUB1, EIF3E, GADD45B, CEBPB, CCL3L1, CITED2, TUBA1C, DSE, OLA1, HACD4, SAMD9, ATRX, PSME2, TNFRSF21, GTF2I, B4GALT5, CD33, RPL17, TGIF1, CORO1C, LMAN2, CREB1, ZFYVE16, MAP3K8, CD84, NABP1, TCERG1, UBE3A, EIF4H, ABCG1, CTSC, TMEM51, SNX17, TESC, LCP2, RASGEF1B, CCR1, BIN2, PRAM1, GAPDH, CARD8, EHD1, RHEB, PAK2, RPN1, CCND3, MGAT4A, NEU4, PRMT2, WDR43, CSRNP1, FNDC3B, FOS, CXCL1, WDR82, SPEN, MEF2D, CASP8, PIK3AP1, NCS1, RAB32, CHMP1B, NOL4L, VPS35, NINJ1, SULT1A1, ADA2, RASGRP3, CDKN1C, NAP1L1, NFKB2, JUND, INSIG1, RAB3D, LSM6, BTN3A2, RANBP2, OGFRL1, PURB, CSF1, SP110, FXYD5, ANXA5, TMEM160, PCMTD1, POLR2L, YTHDC1, RPLP1, OLR1, DOK2, SDS, RPS3A, PARVG, AP1S2, SKAP2, RAB1A, RSRC2, GLIPR2, CD46, HNRNPA2B1, TMEM123, HNRNPUL1, ATP5PD, GAB2, TNFSF10, CHD2, SSBP3, ANP32A, FKBP1A, MT-ND5, FRYL, MT-ND3, OASL, PDE4DIP, NAAA, ST3GAL6, RGCC, TREM1, HAPSTR1, MRPL51, GEM, GALNT2, DENND5A, CYBB, FURIN, IRAK1, CPNE1, CALM2, MAPK1IP1L, SRA1, BICD2, FOSL1, TMOD3, LSM3, RALGDS, TBC1D5, PXN, CXCL2, EVI5, ARHGEF6, OAZ1, PTEN, CR1, PGP, LPAR6, CSF1R, PHB1, MBNL1, MPHOSPH8, MRPL57, CORO1A, ATP6V0B, BIN1, YIPF5, GPAT3, SNX30, SELPLG, WDFY1, ABRACL, PIK3R5, DHRS3, EIF4B, NIBAN2, NEDD9, SQLE, MOAP1, FBRS, MFSD1, ZFP36, BAZ2B, ARPC4, G0S2, GNA12, IL1R1, MRPL34, SPHK1, AGFG1, ZMIZ1, EPC1, HNRNPL, PLXNC1, CD300E, TKT, VNN2, CD82, PFKFB3, SAR1A, TBCA, YPEL2, HAS1, PFDN1, ABCA1, ARHGEF1, HSPA1A, DNTTIP2, ANAPC11, IFI6, SQSTM1, AFF4, CCL2, NAPA, UBAP1, ATP13A3
Column: mmc3.xlsx-FigS4-Acute-Inf_CoV-2-_vs_CTL-Monocytes_cDCs_pDCs

Genes (959): VDAC1, ADIPOR1, LNPEP, KRR1, SELL, ANKRD12, RCSD1, SLC2A3, XPO4, CD226, EIF4G2, PLK3, PHF3, IRF2, TAGAP, PDCD4, PMAIP1, BHLHE40, GAPDH, ADGRG1, GSPT1, TMEM230, HCST, DNM2, PLIN2, CYBA, ANXA6, STK38, SH3BP5, RPL4, SIRAL2, EIF4H, BCL3, HIP1R, BAX, SSH2, MAPK1IP1L, KLF2, ETS1, PYCARD, SARAF, CTPS1, ARID4A, BTG1, APRT, UCP2, HLA-B, CD3D, TBC1D10C, TNRC6B, RSF1, FAM177A1, SYF2, NKG7, MTIF3, STAT5A, PRRC2C, CHD1, CNOT6L, YTHDC1, TRAPPC1, CASZ1, DUSP10, GIMAP4, FXYD5, HMGN3, MAPKAPK2, ASB8, CCL5, PET100, PTGDR, LYZ, JUNB, DDX6, COPA, MT2A, CCZ1, PBXIP1, ZCCHC2, TXNIP, PCGF5, RGS19, EIF1AY, DBI, PLEKHM2, UQCRFS1, BMAL1, AUTS2, RWDD1, SYNJ2, PLEKHJ1, CD300A, NEDD8, SLU7, KDM6B, DNAJC3, NOSIP, JMJD6, CDC40, KMT2E, DDX39A, RAB21, INPP4B, GINM1, HDDC2, MRPS6, PLEKHB2, RIPOR2, CD52, S100A10, MT-CO1, DCTN6, ITK, FCGR3A, ETF1, KDM7A, JMY, DDX39B, EIF1B, TRAPPC10, HSPA8, CSTB, TCF7, GDI2, ADD1, BZW1, PABPC1, ARID4B, DBF4, ARPC5, ANXA1, MT-ND5, BRD1, ICAM2, EIF1, MT-ND3, MAP3K8, ATP5MJ, CCNI, CEP78, PGK1, FZR1, LSP1, PTPN7, LTAP1, CTSC, ATP5F1D, CRYBG1, TBC1D15, TMSB10, TOMM5, GZMK, SLC35E1, SKAP1, CD8B, RNF125, ZBTB20, TSPYL2, RBM17, TLE3, DBNL, RASAL3, CCDC93, CDK11B, MRPL22, UPP1, TENT4B, USP47, NKAP, ABCG1, COX4I1, SNU13, TMEM63A, TUBA4A, SGK1, TSC22D3, ODC1, ARPC4, ESYT1, DHX36, HNRNPD, FLNA, JUND, RBM3, HMGXB4, BCAP31, SOCS3, OPTN, SRSF4, SYAP1, CIRSR, RNMT, ATF4, TMEM258, ITM2B, TPI1, MICOS10, SAMD3, CMC1, YPEL5, HNRNPUL1, STX8, XRN2, USP3, TNRC6A, LAMTOR4, REL, BCL9L, UQCR11, RPL36A, UBE2B, ARHGAP30, MT-ND4, MT-CYB, TUT4, PPIG, CTSW, ZDHHC7, BTG3, SAP30BP, MYL6, CDC25B, CPNE1, RPS4Y1, BIRC2, GPSM3, USP9Y, PCIF1, LUZP1, SEPTIN9, TPST2, RNF216, PSME1, IL4R, SSBP4, UBE3A, PTK2, NBL1, FOXO1, SMCHD1, OCIAD2, SC5D, DHX9, BST2, SRRM1, CDC37L1, HERC1, DDX3Y, PRDX6, ADD3, RAB33A, ANTKMT, PSMB10, STRAP, SH3BGRL3, H1-4, RNASEH2C, WDR43, MYO9B, AKIRIN1, GYPC, BOD1L1, SF3A2, REX1BD, TRIM73, RHBDD2, ARHGEF6, LEPROTL1, SMAD7, BUD31, YARS1, BIRC3, MED23, LARS1, PLAC8, RPS6KA1, SCAF11, PTBP1, TMBIM4, GNAS, GBP5, CSNK1D, OXA1L, GIMAP1, ARHGEF7, GCC2, TRAF3IP3, TBCA, TLE5, ZNF326, FCER1G, MYCBP2, IRAG2, S1PR4, DAD1, RNF19A, ACAP1, ATP5F1B, ITM2A, CEBPZ, KLRD1, TLN1, PDE4B, CSDE1, PRELID1, SSBP3, PSMC5, KLRG1, ALOX5AP, PPP1R14B, SRGN, FGD3, ATRX, PSME4, RBMX, CAST, NCS1, DENND2D, CD3E, GTPBP4, POLR3GL, DYNC1LI2, ARPC5L, SELENOH, FURIN, ELL2, KCNAB2, PRKCB, ZFP36, ABHD17A, PPM1A, ZNF83, RBPJ, GNAI2, SON, PSMD7, SEC62, SNX9, GZMM, TMEM160, EEIG1, ARHGDIA, PSMA5, RELB, NEMF, HAUS3, PAK2, SLC7A5, G3BP2, S100A6, DIAPH1, MAP2K2, RALGAPA1, GMFG, ORMDL1, CD63, XPO1, MYBL1, PTPN4, SFXN1, MACO1, CARD8, TGFB1, TMC6, TPM3, GIMAP7, DNTTIP2, NINJ1, SH3KBP1, GGNBP2, STK17B, ANKRD44, SAMD9L, CD44, PELI1, AHNAK, CCDC91, GPR132, USF3, STAT3, NIPBL, IFI27L2, ATM, SRRM2, ATP2B4, GLG1, TMSB4X, PRDX2, TMF1, DOCK8, OTULIN, CCDC107, CTDSP1, CAP1, AKAP13, PER1, ST6GAL1, TRABD, CKLF, HNRNPH3, HBB, PTPN6, CDC42SE1, RPL17, ARPC3, HSPA9, GSTP1, GOLGA8B, SCML1, DOCK10, CD53, ATG3, CEP95, CDV3, TAOK3, SAMHD1, CDC26, CUTA, JMJD1C, TAGLN2, CNOT2, ZFP36L2, SLA, DECR1, DGKZ, PHF14, POP5, ZFAND2A, DGKA, CHD6, HP1BP3, SEPTIN6, SYTL1, RNF145, GPR155, ZBTB43, GLRX, EEF2, CLIC3, ITGB7, H1-3, DDX17, ACTB, TCERG1, NDUFB10, MTMR6, TNFAIP3, FYB1, MIA3, IRS2, CD5, ELF1, NRDC, RPS11, KDM5C, GZMH, ABRACL, FCRL6, SPN, ICAM3, PRF1, PSMB9, DNAJB6, OTULINL, STUB1, VAMP8, ISCU, TENT5C, DHRS3, PDE7A, RUNX3, ADAR, HLA-F, SDCBP, PPP4R2, WNK1, MORF4L1, ICOS, SLC25A36, YTHDF1, RSRP1, XRCC6, CDK5RAP1, EIF3B, ARID5A, RGS1, NFKB2, RPLP0, DRAP1, NCOR2, N4BP1, BACC1, MXD4, BUD23, ANAPC11, RAB5C, BICDL1, ATP5PD, SUPT5H, IFITM2, PMEPA1, TAF1D, LCK, FNBP4, CFL1, AREG, PRKD3, LARP7, OAZ1, HNRNPA1, KLRC1, PRPF40A, TRAPPC6A, CAPN2, SURF4, CST7, SELENOK, SIGIRR, GLIPR2, KLRB1, CD6, MYO1F, MAP2K7, RAB5IF, RANBP2, IQGAP2, GSDMD, SELENOW, SIPA1, BTN3A1, PARP1, CCSER2, SLC16A7, CXCR3, ITGA6, BCL2, MATK, PHB1, RASSF5, CD3G, IER2, APBB1IP, STMN3, ROCK1, VPS28, EMP3, GORASP2, PLEKHO1, RALBP1, LAPTM4A, DDI2, PFN1, ILF3, TC2N, SCML4, ARL17A, UTRN, CRIP1, PSME2, HNRNPM, FOSL2, RAB8B, FLT3LG, RBL2, UBALD2, TRIM8, SNRPA1, RBM23, STAT1, NOP58, SUN2, BAZ1A, SLC25A45, ZNF331, NDUFB7, HERC4, COMMD6, MAML2, GRK5, RNF213, ABCF1, PSMD12, ARHGAP25, RBM38, ATP5IF1, CIB1, FOXP1, NFKB1, CHST2, PPP1CA, USF2, FYN, PCBP2, POMP, UTY, HMGN1, LSM14A, TRMT10C, TAX1BP1, EIF2AK2, FXR1, IRF3, HSP90AA1, FTH1, IDS, HMGB1, CLIC1, BTN3A2, IRF2BP2, CHMP4B, APBA2, BSG, SF3B2, AGO3, GTF3A, ITGB1, KDM5A, CD27, NFATC3, MCTS1, GABARAPL1, EIF5, SUCLG2, SNRPB, RYBP, RAB37, NR3C1, RICTOR, CSRNP1, GZMB, MAP4, ATP5F1E, TACC1, GOLGA8A, DDIT4, YME1L1, GOLGA4, NHERF1, S100A4, PFKFB3, HNRNPA0, WAC, DUSP8, CTSS, MRPL47, RANGAP1, RAC2, CANX, TM9SF3, FBXO7, AOAH, SNRNP200, CAMLG, S100A9, GALNT2, ZNF800, S100A11, PDE4D, ZNF350, IL7R, CX3CR1, SREK1, PIK3IP1, EIF5A, ICE1, TCF25, MT-ATP6, ZNFX1, TRIM44, NUP58, IL21R, SFPQ, CCR7, PDLIM2, MT-ND6, OSTF1, NDUFB5, RER1, PSMD11, GOLGB1, AAK1, FAM89B, SMU1, LPIN1, STAG2, RB1CC1, YBX1, SLC37A3, ATP6V0E1, NCR3, DOCK11, TRADD, RALA, C1orf21, RSRC2, MSN, ITGA4, GGA2, CDK2AP2, BCL11B, IFI44L, PNKD, WTAP, KAT6A, INPP4A, SLBP, TMA7, TALDO1, PAG1, NDUFA3, GDE1, FDX1, CCNH, HAPSTR1, VASP, LBH, LCP1, DCP1A, BRD4, PTPRC, NDUFA11, FHIP2A, DYNC1H1, SAMSN1, MAP3K2, CAPNS1, CD47, ZFR, CD82, OASL, TMOD3, EVL, USP7, ST3GAL5, FKBP11, PHF20L1, KMT2C, MYL12A, MBNL1, TOM1, CORO1A, FERMT3, CLEC2D, REEP5, RIOK3, GRK6, HMGA1, CNOT1, C1orf162, AKAP8, DUSP4, TBC1D2B, STK17A, ITSN2, LUC7L3, CD2, M6PR, MGST3, ENO1, LSM4, EDF1, POLR2L, PLEK, SLA2, SKP1, RNPS1, PCMTD1, LPP, IDI1, TXK, INTS6, SAFB2, FLI1, RBM39, ZEB1, ANKRD11, TMED2, WBP11, PYHIN1, EPB41, PLAAT4, RIF1, BRK1, CCDC12, NAA38, DDX24, KIF20B, ADRM1, CDK11A, HMOX2, SREK1IP1, RNASEH2B, TSPO, ARHGAP15, FIS1, LTB, BRAF, LAPTM5, BCL6, AGO2, NDFIP1, CREBBP, POU2F2, AGTRAP, NANS, TGFBR2, BANF1, SPOCK2, PRKX, NDUFB2, HIF1A, USP16, TSTD1, EML4, ZNF791, SETD2, CSNK1A1, PRNP, UBTF, IL2RG, GIMAP2, DUT, UBE2D3, FGR, HOPX, CCNY, SRRT, CDK17, PTPN1, SKI, CD48, WAS, IFNGR1, LMNA, BIN2, GADD45A, SELPLG, ASXL1, HIVEP1, ZC3H7A, SRSF11, SERINC1, KLHL24, PHPT1, GPR183, ZNF292, MBP, TP53BP2, PHF1, PLEKHA2, GZMA, COPB1, CIRBP, LEF1, DHRS7, LDHA, LMBR1L, SUPT6H, IQGAP1, MACF1, CCND3, SYNE1, AP3M2, PRMT1, CHD2, RPS10, SH3BGRL, CENPC, LZTS3, TUBA1B, ANAPC16, RNF149, ANXA2, TYROBP, NUCB2, VPS13C, GNL3, KRAS, N4BP3, TTC14, IL32, USP9X, EP300, CREM, GABARAPL2, EZR, B2M, ARPC1B, COG3, HNRNPA2B1, HNRNPL, ACTR3, SBDS, UBC, KDM6A, ITGB2, STK10, FCMR, SERF2, RSBN1L, BCLAF1, RPRD1B, DYNLL1, RFLNB, CHD7, SPON2, OSBPL8, YIPF5, IFIT3, ARRDC2, ARF1, METAP2, PIP4K2A, HCLS1, CARD16, HSPA5, EIF3F, SKIL, DNAJC2, RPS26, CYBC1, TAMALIN, PTPRE, C11orf58, CXCR4, TMEM50B, VIM, WHAMM, TBCB, SRPRA, FAM111A, MYO1G, ITPKB, KLRF1, RBBP6, SBNO2, UBR5, RNF114, VPS36, BLOC1S1, USP12, RARA, ZC3H15, PPP1R16B, IKZF1, CNBP, GRAMD1B, ITGAL, ADNP2, DDX21, SECISBP2L, FAM133B, LMAN2, EMC7, HNRNPC, SELENOT, PIK3CA, AP2M1, SRSF10
Column: mmc3.xlsx-FigS4-Acute-Inf_CoV-2-_vs_CTL-T_cells

Paper: PMC8363470 (part 3 of 6)
